Paper: PMC6580738
Gene lists read by software from the paper's tables and supplementary files (Rummagene). Names were converted to human gene symbols, whatever the organism studied; row order is not kept.

Column: gutjnl-2018-316191supp005.xlsx-CD01-gene
Genes (267): ABCA6 ABCB1 ABCD1 ABHD2 ADAD1 ADAMTS17 ADAMTS9 ADGRB1 ADGRG7 AHNAK AMT ANKRD17 ANKRD6 ARHGAP32 ARID2 ARL6IP5 ASCC3 ASIC4 ATF4 ATP11A BANK1 BMAL2 BRAP BRINP1 BSN C14orf39 CACNA1B CACNA1E CAP2 CBL CCDC116 CCDC185 CDH2 CDR2L CELSR2 CFAP92 CHD7 CHPF CHRDL1 CILP2 CKAP2L CNKSR2 CNTD1 CNTLN CNTNAP5 COL14A1 COL20A1 COL4A4 CP CYBB CYP2C18 DAP DBF4 DCAF12L1 DENND3 DGKI DHDH DIPK2B DIS3 DNAH5 DOP1B DSCAML1 DVL3 EIF4E3 ELFN2 ELOA EMC8 EPHB2 EPX ERICH6 ETNPPL EXOC3L2 EXT2 FAM110B FAM193A FAT2 FAT4 FBN3 FBXL16 FCHSD1 FCRL1 FER1L6 FLG FNIP2 FOXP1 FPR2 FREM2 FRMD4B G6PD GARRE1 GCNT4 GJA3 GPR119 GPR174 GPR18 GRIN2B GUCY1B1 GXYLT1 H1-4 H3C6 HDAC6 HDAC9 HEG1 HELQ HEXD HJV HLCS HTR1D HTR4 IL13RA1 INTS10 IPO11 IQGAP2 JMY KCNQ3 KDM6B KERA KIAA1217 KIAA1549L KLHL20 KLHL4 KRT28 LAMA3 LAMB2 LARP1B LRP2 LRP5 LRRC19 LRRC70 LRRIQ4 LRRTM1 LRRTM3 MAP4 MAPK8IP3 MCHR1 MFSD6L MID1IP1 MSH2 MUC16 MYCBP2 NBEA NCKAP5L NCOA2 NEB NEDD4 NKX6-2 NLRP5 NMBR NPEPL1 NPY2R NRG3 NYX OR2T35 OR7D2 PABPC1 PACS1 PANK1 PCDH17 PCDH19 PCDH7 PCM1 PDZD2 PEG3 PHF21B PHGR1 PHOX2B PKD1L1 PLA2G4F PLCH2 POLA1 POLR3A PON3 POU5F1B PPM1E PPP2R3C PRDM12 PRKCE PRKG1 PRLHR PRPF31 PRR12 PRX PTBP3 PTPN13 PTPRE PTPRQ RAD54L2 RAP1GDS1 RBBP6 RBMS2 RBP2 RIF1 RIMBP2 RIMS1 RIPOR2 ROBO2 ROS1 SAGE1 SALL1 SCD SCN11A SCN9A SCNN1G SDK1 SEC23B SELP SEMA5B SEMA6B SGCD SIPA1L2 SIRPB1 SKAP2 SLC25A41 SLC27A3 SLC39A6 SLC6A1 SLC7A10 SMARCAL1 SMG6 SORCS1 SORCS3 SPATA31H1 SPINT3 SSRP1 SUPT20HL1 TAS2R19 TCHHL1 TENM3 TENM4 TFAP2B TG TIMM50 TIPE1 TLR5 TMEM14B TMEM179 TNR TP53 TPP2 TPTE TRIM60 TRIM71 TTN UFL1 UGT2A1 UPF1 USH2A UVSSA XIRP2 YTHDF1 ZBBX ZCWPW2 ZER1 ZNF160 ZNF254 ZNF268 ZNF395 ZNF468 ZNF479 ZNF483 ZNF527 ZNF546 ZNF557 ZNF560 ZNF594 ZNF880 ZNF90

Column: gutjnl-2018-316191supp005.xlsx-CD02-gene
Genes (223): ABCA4 ACACB ADAMTS17 ADCY7 ADCY8 ADGRA1 ADGRB1 AKAP6 ANAPC1 ANXA3 APC APOC2 APOD ARHGEF3 ASPM ASTN1 ASTN2 ATG4B ATOSB AVPI1 BAIAP2L2 BMF BRD1 C11orf87 CACNA1I CCNL2 CD101 CD79A CECR2 CHIA CHST10 CLGN CNTN1 COL28A1 COL4A1 COL6A2 COL6A3 CPNE3 CRY2 CTBP2 CTNNA2 CYTIP DAAM1 DAZL DEFB114 DNAH2 DNAH5 DNAH9 DPF1 ECM2 EDEM2 EPRS1 ESPNL ESRRA EVC2 F10 FAHD2B FCHO1 FCHSD1 FFAR1 FGF10 FLII FLT1 FTO FZD8 GDPD2 GIPC3 GP5 GPC6 GRM4 GSR GTPBP2 GZMK HACD3 HAMP HECTD1 HERC5 HIVEP1 HOMER1 HTT HUWE1 IFT70A IGSF1 ITGA3 ITGA8 ITGB2 ITGB3 ITPK1 JAKMIP1 JCAD KCNK6 KCNQ1 KCNT2 KDM6B KIAA1549L KLHL29 KRAS KRIT1 KRT28 KRT36 LCE3A LILRA3 LMO7 LRBA LRRK1 LY6K LZTR1 MAGEE2 MAL MBD3 MECP2 METTL2A MRPS28 MTCH2 MUC16 MYCBP2 MYO1F N4BP2 NECAB2 NECTIN2 NKX2-5 NMBR NME8 NOBOX NTM OPN1LW OR4C3 OR8U3 PAPPA2 PAXIP1 PCDH18 PCDH20 PER3 PHC2 PIK3CA PIK3CG PKHD1 PLCL2 PLEKHM3 PLOD2 PNMA3 PNMA8B POLE POLG PPP4R4 PRB4 PRDM15 PRKAG2 PRKCG PRKD1 PRLHR PTF1A PTPRT PTTG1IP RASGEF1C RB1CC1 RILP ROBO1 RPGRIP1 RPL3L SCAF8 SDK2 SETBP1 SFRP4 SH2D4B SHC4 SIRPB1 SLC13A5 SLC19A3 SLC22A8 SLC25A5 SLC35B2 SLC35E1 SLC6A19 SLC7A6OS SLC8A3 SLITRK4 SLITRK5 SLITRK6 SMARCA1 SPHKAP STEAP3 STK24 SUN5 SUV39H1 SYT1 TBXAS1 TENM3 TEX10 TLR8 TMEM151B TMEM82 TMTC2 TMX3 TNS3 TP53 TRIP12 TRMU TTBK1 TTL UBQLN3 UBXN1 VPS13A VPS13B WDR45B WNT11 WSCD1 YBX2 ZBTB38 ZC3H12A ZCCHC13 ZDHHC20 ZHX2 ZNF264 ZNF280C ZNF320 ZNF474 ZNF530 ZNF586 ZNF625 ZNF835 ZSCAN18 ZYG11B

Column: gutjnl-2018-316191supp005.xlsx-CD03-gene
Genes (155): ABCB1 ABRAXAS1 ADAM15 ADAMTS13 ADGRB2 AEBP2 ALKAL2 ANAPC1 ANKRD30B ANKS1B ANO3 ANTXRL APC ARHGEF19 ASTN2 BCO1 C11orf16 C1orf159 CACNA1E CCDC170 CD4 CDC27 CELSR1 CES1 CFAP57 CNTROB COL20A1 CREBBP CRNKL1 CSTF3 CTXN3 CYLC1 DENND2D DGKB DHX38 DKC1 DNAAF4 DNAH1 DNAH2 DPP7 ECM2 EDDM3A EEF1AKMT2 ELF3 ENTPD3 ETV6 EVC2 EXOC5 FAM209B FAM47A FAP FBXO10 FHL5 FRRS1 GABRA1 GFM1 GLUD2 GRIN2C GUCY1A2 HDAC5 HNRNPCL2 HOXB6 HRAS HRC IFI44 IGDCC3 IRF2BPL ITPRID2 KBTBD6 KRT14 KRTAP10-10 KRTAP10-2 LCN15 LCP1 LETM1 LGALS9C LILRA6 MAGI2 MUC4 MUC6 MYH9 MYO19 MYO7B NAV2 NCKAP5L NDUFV2 NEB NEUROD4 NKTR NT5C3A OBSCN OR10G9 OR2T33 OR51F1 OR52E4 OR5M3 OR7A5 OR8J1 OTUD1 PABPC1 PAPSS1 PAX2 PBRM1 PCDHGA9 PGS1 PIEZO2 PIK3R1 PLA2G7 PLCZ1 PLS3 POU5F1B PTPRU QRICH2 RAB30 RBP3 RELL1 RNF213 SALL1 SERPINF2 SGSM1 SI SIPA1L3 SLC17A4 SLC1A7 SLC31A2 SLIT1 SMG5 SNN SNX5 STK31 TAS2R10 TAS2R46 TASOR TAX1BP1 TECPR1 TMEM47 TMTC3 TNS3 TP53 TPSD1 TPTE TRAPPC9 TRIM4 TSNAXIP1 TTN UBE3C USP2 USP24 USP32 YTHDC2 ZC3H11D ZIC3 ZNF534 ZNF546 ZNF688

Column: gutjnl-2018-316191supp005.xlsx-UC01-gene
Genes (129): ACOT1 ACTR1A ADAMTS9 ADCY8 ADGRV1 ADISSP AJUBA AKR1C3 ALDH1A2 ANKRD36 AP1G2 ARID1A B4GALT1 BPIFA2 C1orf87 CAMTA1 CASR CCDC85C CD86 CDC27 CEP170 CHST12 CNTLN COL22A1 COL6A2 CRISPLD2 CSTL1 DHRS7C DICER1 DISP2 DOCK8 DPP10 DRC1 DUSP10 ETV6 EVC EVC2 FAM168B FAM180A FASTK FAT4 FLRT3 FRMD4A FTMT FUT3 GDPD1 GIP GLRB GOSR1 H1-6 HUS1B INO80 INTS1 ITPRID2 KCNH3 KIAA1549L KLK12 KNDC1 LDLR LEF1 LENG8 LMX1B LRFN5 LRRC8C LRRIQ3 MAGEE1 MAP4 MAPRE1 MDN1 MIS18BP1 MUC16 MUC4 MYH7B MYOM2 NEDD1 NF1 NGFR NOS2 NPAP1 NR4A3 NRXN2 NUP88 OPN4 OR4C3 P2RX7 PABPC1 PACRG PAXIP1 PCDHA1 PCDHA10 PCDHGA12 PCDHGB3 PER1 PKD1 POLG POM121L12 POMGNT1 PREX1 PROK2 PRSS48 PSG7 PTPRD PTPRH RPL19 SESTD1 SGCG SLC39A11 SLC4A9 SLITRK5 SPEF2 SPIRE2 STK31 SULT1C3 TAS2R43 THSD1 TMC3 TNIK TOGARAM1 TOP2A TP53 TRIM48 UNC5C UROS UXS1 XKR4 ZBTB45 ZC3H7B ZNF423 ZNF839

Column: gutjnl-2018-316191supp005.xlsx-UC02-gene
Genes (1195): A2ML1 AADACL4 ABCA13 ABCA7 ABCA9 ABCB9 ABCC1 ABCC2 ABCC8 ABCD3 ABHD3 ABHD5 ABHD8 ABI2 ABTB1 ACACA ACCSL ACKR3 ACOT7 ACSBG1 ACSL1 ACSM1 ACVR2A ADAD1 ADAM22 ADAMTS10 ADAMTS14 ADAMTS2 ADAMTS3 ADAMTS6 ADAMTSL5 ADCY10 ADCY5 ADCY7 ADGRA1 ADGRB2 ADGRB3 ADGRV1 ADI1 ADNP ADPRS AFAP1 AFF2 AGAP2 AGL AHNAK AHNAK2 AIPL1 AK7 AKAP1 AKAP9 AKNA ALK ALKBH7 ALPK2 ALX4 ANK1 ANKRD11 ANKRD18B ANKRD28 ANKRD30A ANKRD35 ANKRD54 ANO1 ANO7 AOPEP AP2B1 AP3B2 AP5Z1 APBB1IP APLP2 APOBEC3D AR ARAF ARAP1 ARAP3 ARFGEF1 ARGLU1 ARHGAP21 ARHGAP30 ARHGAP33 ARHGAP35 ARHGAP44 ARHGEF17 ARHGEF5 ARID3A ARL13B ARMC9 ARSI ARX ASB5 ASCC1 ASPA ASPG ASPM ASTN1 ATAD3C ATL3 ATP11A ATP13A1 ATP13A4 ATP8B4 ATXN1 ATXN7 AUP1 AWAT1 B2M B3GNT9 BAZ1B BAZ2B BBIP1 BCL11B BCL2L13 BCL6 BCLAF1 BDH2 BDP1 BEND3 BEND5 BHLHA9 BICD2 BICRA BIRC7 BLK BLOC1S5 BMP2K BMP3 BRD3 BTBD8 BTNL9 BUB1 C11orf87 C14orf180 C1orf94 C2orf15 C7orf25 CACNA1A CACNA1E CADM3 CADPS CALN1 CAMK2B CAMK2D CAMSAP3 CAMTA2 CAP2 CAPN7 CAPZA3 CARMIL2 CASC3 CASP12 CASQ1 CATSPER2 CBARP CBLB CBLC CBLL2 CBLN3 CCDC124 CCDC13 CCDC15 CCDC17 CCDC57 CCDC83 CCNB1IP1 CCSER2 CCT3 CD1D CD248 CD276 CD2AP CD300LF CD46 CD93 CDAN1 CDC20 CDC37 CDC42BPB CDC42BPG CDCA7L CDCP1 CDH17 CDH22 CDH23 CDH3 CDHR2 CDHR4 CDK13 CDK17 CDK19 CDKN1C CEACAM1 CEBPZ CELSR1 CEP164 CEP290 CEP83 CFAP47 CFAP91 CFTR CGGBP1 CHD3 CHD5 CHEK2 CHST1 CHST5 CIAO3 CLASP1 CLCA4 CLCN2 CLEC14A CLEC16A CLK3 CLP1 CNGA1 CNGA4 CNKSR2 CNRIP1 CNTN4 CNTN5 CNTNAP2 CNTRL CNTROB COL17A1 COL1A2 COL28A1 COL2A1 COL4A4 COL5A1 COL6A2 COLEC12 COQ8B CORO7-PAM16 COX15 CPLX3 CPSF7 CRAMP1 CRAT CREBZF CRIP2 CRISP1 CRTC1 CSMD2 CSPG5 CTNND1 CTNND2 CTSA CTSS CTU2 CUX1 CYB5R1 CYFIP1 CYP26B1 CYP2D6 DAAM1 DAAM2 DACT1 DARS1 DBH DCAF11 DCHS1 DCUN1D4 DDC DDX11 DDX21 DDX23 DDX27 DDX28 DDX49 DDX55 DDX60 DENND2B DENND5A DENND6A DFFA DHRS1 DHX29 DIAPH1 DICER1 DIDO1 DIP2B DIP2C DIS3L2 DKK3 DLGAP2 DLL4 DLST DMD DMKN DMRTB1 DMXL2 DNAH1 DNAH11 DNAH3 DNAH6 DNAH8 DNAJB7 DNAJC1 DOCK10 DOCK5 DPH2 DRC7 DROSHA DST DUOX2 DUS1L DUSP29 DUSP7 DVL2 DYSF EBNA1BP2 ECE2 ECRG4 EEF1AKMT2 EGLN2 EGR1 EIF1AX EIF2S2 EIPR1 ELAC2 ELFN2 ELK3 ELMO1 ELP1 ENTPD3 EP400 EPB41L2 EPG5 EPN2 EPN3 ERAP1 ERBB4 ERCC5 ERMARD ESPNL ESRP1 ESRP2 ESRRB EVA1C EVPL EXOSC4 EXPH5 EXT2 F13A1 F8 FAM120C FAM13B FAM161B FAM163A FAM174A FAM227B FAM53B FAM91A1 FAM9C FARP1 FASN FAT2 FAT3 FBN1 FBN2 FBN3 FBXO22 FCRL3 FEM1B FER1L5 FERMT3 FFAR2 FGD4 FGF13 FGFR3 FGFRL1 FHOD3 FLCN FLNA FLT3 FMN1 FMNL2 FNDC8 FOXA3 FTO FUBP1 FZD1 FZD8 FZR1 GABRE GALNT1 GALNT12 GALNTL5 GALNTL6 GALT GATAD2A GBF1 GBX2 GCN1 GDF10 GFM1 GFPT1 GHDC GINM1 GINS3 GJA8 GJB7 GLDN GLI2 GLMN GMEB2 GNAT2 GNS GPATCH8 GPC1 GPD2 GPR12 GPR18 GPR35 GPR83 GPRIN2 GRAMD1C GRID2IP GRIK3 GRIK4 GRIN2C GRINA GSDME GUK1 HACL1 HAL HBS1L HCAR3 HCLS1 HDAC6 HDAC9 HEATR1 HEATR5A HECTD1 HECTD4 HELB HELZ2 HEPACAM2 HERC1 HERC2 HERC3 HGSNAT HIC2 HIPK2 HIVEP1 HIVEP3 HK1 HK3 HMBOX1 HMCN1 HMGCR HNRNPUL2 HOMEZ HPGD HPX HRH1 HTR1A HTR3E HUNK HYLS1 ICAM1 IFNAR1 IFNGR2 IGFN1 IKZF1 IL11 IL11RA IL17B IL20RA IL2RG ILDR2 ING1 INPPL1 INSM2 INSR INTS13 INTS7 IPO5 IQCE IQGAP3 IQSEC2 IRGM IRGQ IRS2 IRS4 IRX2 IRX5 ISLR2 ITGA2B ITGA8 ITGB1 ITGB4 ITGB7 ITGBL1 ITIH1 ITIH5 ITPR1 ITPR2 ITPR3 ITPRIPL2 IVD IWS1 JAG1 JAG2 JMJD1C JPH4 JUN KALRN KBTBD13 KCND3 KCNJ5 KCNQ5 KCTD18 KCTD8 KDM2B KEL KIAA1755 KIF12 KIF13A KIF16B KIF20A KIF20B KIF21A KIF26B KIF3C KIF7 KIFC2 KIT KLHDC4 KLHDC7A KLHL22 KLHL6 KLK7 KLLN KMT2B KMT5B KNL1 KPNA1 KRT15 KRT34 KRTAP1-5 KRTAP13-2 KRTAP4-11 KRTAP5-3 L3MBTL4 LAMC1 LCE2D LETM1 LGALS9 LHX6 LIG1 LIMK1 LIPM LIPN LMNA LMNTD2 LRIG1 LRIT1 LRP4 LRP5 LRRC4C LRRC61 LRRC7 LRRK2 LRRTM3 LRRTM4 LSP1 LUC7L3 MAB21L1 MAB21L4 MAD1L1 MAGEF1 MAGI1 MAMDC2 MAML2 MAP1A MAP3K1 MAP3K10 MAP3K3 MAP3K6 MAP4K4 MAP7D2 MAST2 MAST3 MATR3 MBNL2 MBTPS1 MCF2L MCM3 MCPH1 MCTP2 MED12 MED14 MEIS3 METAP1 MEX3B MFAP5 MFHAS1 MGAT3 MGAT4B MICAL2 MISP MKI67 MLNR MLST8 MMAA MMRN2 MMS19 MNMIP1 MOCOS MOCS3 MORN1 MPHOSPH8 MPHOSPH9 MPL MPPED1 MRC2 MRGPRX1 MRM2 MRM3 MROH9 MRPL12 MRPS12 MSH2 MSLN MTA3 MTERF2 MTOR MTTP MUC16 MUC17 MUC5B MUC6 MUSK MVB12B MYCBP2 MYH3 MYH9 MYLK2 MYO18A MYO3A MYO7A MYO7B MYOF NAA50 NAALADL1 NAP1L2 NAPRT NAV1 NBEA NBEAL1 NBPF12 NCAN NCAPD2 NCCRP1 NCR1 NDRG1 NDST1 NDUFA10 NECAB2 NECAP2 NEFM NEK8 NENF NFKBID NGDN NHLRC3 NHSL3 NINL NIPBL NISCH NKD1 NLGN3 NLRC5 NLRP3 NLRP6 NME8 NOC2L NOC4L NOD2 NOP14 NOS1 NOTCH2 NOX5 NPAT NPC1 NPFFR2 NPPC NPR3 NR4A1 NRCAM NRG4 NRXN1 NRXN2 NT5C1B NTM NTN4 NTNG1 NUP155 NUP160 NUP205 NUP210L NUTF2 NUTM2G NWD1 NYAP1 OBSL1 ODAPH ODF2 ODF2L OLFML2A OLIG2 OR10K1 OR1I1 OR4A15 OR4A5 OR4D11 OR51B5 OR5L1 OR5T1 OR6B3 OR6K6 OR7C2 OR7G3 OR8B2 ORC5 OSBPL2 OSBPL3 OTUD6A P2RY4 P4HA2 PABPC1 PABPC3 PABPC4L PAK2 PALB2 PANX1 PAPLN PAPPA2 PARD3B PARVG PCDH11X PCDH17 PCDH20 PCDH9 PCDHA5 PCDHA7 PCDHB5 PCDHGA1 PCDHGA12 PCDHGA4 PCDHGA7 PCDHGC4 PCED1B PCMTD2 PCNX3 PCSK1 PDE6A PDE6B PDGFC PDGFD PDP1 PDPN PDZD2 PDZRN3 PEPD PEX5 PEX6 PGAP6 PHAX PHF10 PHF2 PHF20L1 PHLDB1 PHOX2B PIEZO2 PIK3C2B PIK3R2 PIK3R3 PITPNM2 PKD1L1 PKD2 PKHD1L1 PKLR PLAAT2 PLBD1 PLCG1 PLCG2 PLEKHA4 PLEKHG6 PLIN1 PLP2 PLPP2 PLRG1 PLSCR2 PLXNA1 PM20D1 PMM1 PMS1 PNKD PNMA3 PNP PNPLA8 POC1A POLD1 POLD2 POLE POLG POLR3F POLR3K POMC POU3F2 POU5F1B PPFIA1 PPFIBP1 PPFIBP2 PPP1R12B PPP1R13B PPP1R9A PPP4R3B PRDM10 PRICKLE3 PRKCE PRMT1 PROM2 PRORP PRRG4 PRTN3 PSAP PSD PSD2 PSKH1 PSMD14 PSMD2 PSMD7 PTCH1 PTCH2 PTEN PTGIS PTN PTPN13 PTPN14 PTPRF PTPRN2 PTTG1IP PXYLP1 PYCR3 QSER1 R3HDM1 RAB11FIP4 RAB22A RAB2A RAB35 RAB40A RAB40C RAD21 RAD51AP1 RALGAPA2 RALGAPB RALGDS RANBP10 RAPGEF2 RAPGEF5 RAPGEF6 RAPH1 RAPSN RARA RASAL3 RBBP6 RBL2 RBM25 RBM44 RC3H1 RCL1 RCSD1 REC8 REST RGL1 RGL3 RHBDL3 RHOA RHPN2 RMC1 RMDN2 RNF14 RNF213 RNF43 ROBO2 RORA RPAP1 RPS5 RRM2B RRP9 RSAD1 RSPH3 RSPH6A RTF1 RTL1 RUNDC3A RUSC2 RYR3 SAA1 SACS SAFB SALL2 SAP130 SART1 SBF1 SBK2 SCAF4 SCAI SCARA3 SCARB2 SCARF2 SCG2 SCLT1 SCLY SCN10A SCN5A SCRIB SCRN2 SCYL3 SEC31A SELE SELP SEMA3C SERAC1 SERHL2 SERPINB6 SERPINC1 SERPIND1 SETBP1 SETD1B SEZ6 SEZ6L SFXN1 SGTA SH3PXD2A SH3RF1 SH3TC1 SHC2 SHCBP1 SHISA7 SHOC1 SIK2 SLC12A6 SLC13A2 SLC13A4 SLC16A14 SLC22A12 SLC22A23 SLC22A8 SLC25A2 SLC26A7 SLC28A1 SLC2A1 SLC30A5 SLC30A6 SLC34A1 SLC34A2 SLC34A3 SLC35G3 SLC40A1 SLC43A1 SLC46A1 SLC4A10 SLC5A1 SLC5A5 SLC6A14 SLC6A15 SLC6A16 SLC71A2 SLC8A1 SLCO2A1 SLIT3 SLITRK5 SLX4 SLX4IP SMAD7 SMARCA4 SMARCAD1 SMTNL1 SNX14 SNX21 SPAG1 SPATA2 SPCS3 SPG7 SPINK5 SPMIP8 SPPL3 SPTBN1 SPTBN4 SPTBN5 SPX SRBD1 SRCAP SSTR4 STAB1 STAG3 STARD8 STN1 STON2 STXBP5 SUGT1 SUMF1 SUPT6H SV2C SYNE1 SYNE2 SYNJ2 SYNPO2 SYT16 TAC3 TAF1 TAF15 TAF3 TAF6 TANC1 TAOK2 TARS1 TARS2 TAS2R30 TBC1D10B TBC1D31 TBC1D5 TBC1D8 TBX4 TBX6 TBXA2R TBXAS1 TCF20 TCF25 TCP11L1 TDRD6 TECTB TEDC1 TEDC2 TEKT5 TESPA1 TET1 TET3 TFPT TGM3 THAP9 THBS2 THBS3 TICAM1 TJP2 TLE6 TLN2 TLR4 TM6SF1 TM9SF3 TMC8 TMED3 TMEM101 TMEM126B TMEM132C TMEM150C TMEM190 TMEM26 TMLHE TMOD2 TMPRSS11B TMTC2 TNFAIP2 TNFRSF8 TNFSF15 TNFSF18 TNK2 TNPO2 TNR TNRC6B TNRC6C TOP1MT TOP2B TOR2A TPCN1 TPR TRABD TRAF3IP3 TRAF4 TRAPPC3 TRAPPC3L TREML2 TRERF1 TRIM2 TRIM41 TRIM45 TRIM46 TRIM9 TRIO TRIP12 TRIT1 TRMT1L TRPM3 TRPM7 TRPV2 TRPV6 TRRAP TSC2 TSHR TSHZ3 TSPAN8 TTC17 TTC28 TTK TTN TTYH3 TUBG2 TUBGCP2 TUBGCP3 TUBGCP6 TUT7 TWF2 TWSG1 TXNDC11 UBE3C UBN1 UBXN7 UNC13C UNC93A USH1G USP19 USP20 USP25 USP38 USP4 USP54 USP8 UTP18 UTP4 VAC14 VDR VEZF1 VILL VPS13D VPS72 VTN WDCP WDFY3 WDFY4 WDR1 WDR13 WDR3 WDR31 WDR47 WDR64 WDR72 WDR83 WDR90 WWOX XPO4 XRCC4 XYLT1 ZAP70 ZBTB10 ZBTB17 ZBTB38 ZBTB8A ZC3H13 ZCCHC24 ZCCHC8 ZFHX4 ZFPL1 ZFR2 ZFTA ZFYVE1 ZGPAT ZMYND11 ZNF141 ZNF354A ZNF408 ZNF473 ZNF474 ZNF512 ZNF541 ZNF552 ZNF563 ZNF57 ZNF574 ZNF611 ZNF622 ZNF628 ZNF648 ZNF649 ZNF653 ZNF74 ZNF749 ZNF829 ZP2 ZSCAN12 ZSCAN9 ZZEF1

Column: gutjnl-2018-316191supp005.xlsx-UC03-gene
Genes (230): A2M ABCA12 ABCA2 ACAP2 ADAMTS14 ADGRB2 AEBP1 AFDN AGBL2 ALKBH2 AMER2 ANKRD13C ANKRD30B ANKRD35 ANKRD45 ARHGAP45 ARHGEF4 ASXL1 ATAD3B ATMIN ATP10A AZIN2 BCAR3 BEND5 BICRAL BLID BRI3 BSN C1QTNF7 C1S CACNA1E CADM4 CCDC60 CELSR3 CEP250 CIBAR2 CLASP2 CLCC1 CNTNAP1 COBLL1 COG5 COL1A1 COL7A1 CYP4F22 DDC DDX31 DGKE DMBT1 DMXL1 DNAH3 DNAH5 DNAJC13 DOK7 DYNC1LI2 DYNC2I1 EIF4E1B ELAVL4 ELMO2 ELMO3 ELP2 EPHA4 EPHX1 ERAP2 ESRP1 EVA1C EXOC4 EXPH5 FBN3 FBXW7 FHOD3 GAA GDPD2 GLI3 GNPDA1 GPATCH8 GPC5 GPR156 GRM8 GRN GTPBP1 GUCY1A1 H1-2 HADHA HDLBP HEATR6 HK3 HMCN1 HMGCR HSPA12A IKBIP IL13RA1 IL17RB IMP4 IRX1 ISOC1 ITGA10 ITGB4 KANK2 KATNIP KCNJ3 KIF20A KMT2D KRAS KRT39 KRT8 KRTAP10-10 LCE4A LONP2 LRRK2 LRSAM1 LTV1 MAGI1 MAP1A MCF2L2 MIA3 MIDEAS MPHOSPH9 MRPL46 MTF1 MTRR MUC17 MUC6 MYO18B MYO9A N4BP2 NAA25 NAA35 NALF1 NCBP1 NDUFV2 NEFH NETO2 NEU2 NFATC1 NXF1 OPLAH OR10G8 OR11L1 OR14A16 OR7G1 OSBP2 PABPC3 PAK2 PAMR1 PARD3B PARVB PCDHA1 PCDHA4 PCLO PDE11A PGLYRP1 PHKG1 PHYH PIK3CA PLEKHA5 PLPP2 PLXNB2 PLXND1 PRDM5 PRDM8 PRELID2 PREX2 PRKD1 PRPH PRR12 PRRC2C PSD2 PSG7 PSMA5 PSMB2 PSME3 PYHIN1 RABGAP1 RETN RIGI RIMS4 RNF216 RPL4 RUFY2 SIRPB1 SLC15A1 SLC2A10 SLC37A2 SLC39A11 SLC52A3 SLC5A7 SLC7A5 SLC9B2 SLITRK5 SMUG1 SORBS2 SPANXC SRCAP SRRM4 STK4 STOML2 SULT1E1 SYK TACC2 TAGLN3 TAS2R19 TAS2R46 TBC1D16 TENM4 TEPSIN TEX15 TFDP2 TG TGFB1 THEMIS THYN1 TLR3 TMEM132A TMEM132B TMEM266 TP53 TRDN TRPA1 TTN U2AF1 UBASH3A USP5 WDR86 XKR7 ZBTB10 ZMYND10 ZNF148 ZNF484 ZNF616 ZNHIT1

Column: gutjnl-2018-316191supp005.xlsx-UC04-gene
Genes (106): ABTB2 ACAN ADGRB3 ALDH3A1 ANAPC2 ANK1 ANO5 ASB5 CAPN1 CAPN9 CDHR5 CFAP47 CFHR4 CIDEC CNTN4 COLEC10 CSTF1 CTNNB1 CUBN DCAF12L2 DCP1B EDEM3 EIF4G3 EMID1 ERCC3 ESRP1 FAM180B FAM184B FBXW7 FN3K FTMT FZD10 FZD3 GPR119 GSDME GSTM2 GXYLT1 HMOX1 HPSE2 HSP90AB1 HTR3A IL6 ITPR2 KAT2B KIF16B KIFC3 KLF15 LRRC37A3 LUZP1 MAGEE1 MAGI1 MED13 MEPE MICAL2 MRPL14 MYLK2 MYO1H NLRP12 OAT OR13C5 OR2A14 OR2M3 OSGIN1 PCDHA5 PDCD11 PLA2G4B PLK5 PRRT4 PTGES2 PTPRC PTPRS PTPRT RAB3IL1 RGL3 RLBP1 SEC16B SEMA3F SGIP1 SGSM2 SIGLEC7 SIPA1L3 SLC26A8 SMC1B SORT1 SPATA31D1 SPON2 SYNGR2 TCAIM TFDP3 TMEM37 TP53 TPCN1 TPSD1 TRIO TSNAX UNC5C WDFY2 ZC3H12C ZC3H12D ZFX ZNF280B ZNF568 ZNF572 ZNF732 ZNF81 ZNF835

Column: gutjnl-2018-316191supp005.xlsx-UC05-gene
Genes (202): ACACB ACTN2 ADAM21 ADAMTSL3 ADGRA2 AFF2 AGGF1 AHNAK2 AK2 ALG1L2 ANAPC7 ANKRD50 AP3S1 ARHGEF17 ARID1A ATAD3B ATP1A3 ATP9B AURKC BCR BFSP1 BLM C16orf96 CACNA1H CCNB3 CD7 CDC27 CDH18 CEP170B CFAP97 CIC CLU CNN2 CNTNAP2 COL17A1 COL6A3 COPB1 CSMD1 CTDP1 CXCR5 CYBB DHTKD1 DNAH10 DYNC2H1 EDARADD EPHA5 EPHA6 FAT3 FAXDC2 FBXW7 FEZF2 FKTN FLRT2 FRYL GIGYF2 GIMAP1 GIMAP4 GPR37L1 GRM8 GUCY1A2 GXYLT1 HDAC5 HERC2 HERC6 HHIPL1 IFITM3 IMPA2 INO80D ITGA5 ITIH1 ITPRIPL1 JAKMIP2 KCNF1 KCNU1 KIF15 KLF4 KYNU LAMC3 LAMP3 LEKR1 LHB LINGO2 LMAN1 LTBP2 LTK MAGEE1 MAGEE2 MAP3K5 MAP4K2 MICAL2 MISP MLXIP MOSMO MRGPRX4 MSL2 MST1 MTMR4 MUC16 MUC5B MYCT1 NAPSA NAV3 NFKBIA NPR2 NRXN1 OPRPN OR2T4 OR4D6 OR8B4 OXCT1 OXTR P2RX5 PCDH17 PCDH7 PCDH8 PCDHA2 PCDHA4 PCDHGB1 PCOLCE2 PEX5 PIK3R1 PITPNM3 PLAT PLB1 PLBD1 PLEC PLEKHG4 PPP1R3G PRDM11 PRKAG2 PRKCB PRKD2 PROP1 PRSS1 PSG1 PSKH2 PSMD14 PTAFR RAB23 RALGAPA2 RBAK RBM33 RBMX RBMXL1 RHPN2 RNF145 RPL3L RSRP1 RTKN RYR2 SACK1G SALL3 SBF1 SCRIB SCYL1 SFXN3 SHROOM2 SIX6 SLC22A23 SLC25A5 SLC26A11 SLK SSTR4 SUSD3 SYNE1 TAS2R19 TBC1D9B TCF4 TDG TDP1 TEX14 TMEM132C TMEM14B TNRC18 TOMM20L TP53 TPSD1 TRIB2 TRPM5 UBAC2 UBQLN4 UNC13C UNC5C USP6 VSTM1 VWA5B1 VWF XKR9 ZBTB16 ZBTB38 ZBTB7C ZC3H3 ZC3HAV1 ZNF208 ZNF283 ZNF426 ZNF469 ZNF470 ZNF479 ZNF718 ZNF740 ZZEF1

Column: gutjnl-2018-316191supp005.xlsx-UC06-gene
Genes (343): ABCA7 ACCSL ADAMTS1 ADGRV1 AFF4 AGAP4 AKAP7 AMPH ANK2 ANK3 ANKRD30A ANXA11 APC APOB ARHGAP35 ARID1A ARMC8 ASXL1 ATAD2 ATP10D ATP2B4 BAP1 BRCA2 C6orf118 C8orf74 CADM1 CCAR2 CCDC172 CCDC61 CCNA1 CD1C CD300A CDC27 CDH10 CDH12 CDH2 CDK5RAP1 CELSR2 CEP126 CEP250 CEP295 CEP350 CES1 CFAP184 CFAP52 CHCHD4 CHD2 CHD4 CHML CHMP4C CIP2A CLCN2 CLSTN2 CNPPD1 CNTN6 COL11A1 COL12A1 COL19A1 COL27A1 COL6A3 COL6A5 CORIN CPB2 CRTC3 CSMD1 CYP2A7 CYP4F2 DCHS1 DCHS2 DCN DGCR2 DGKB DHX29 DLG3 DLGAP5 DMD DNAH5 DNAH7 DNER DOC2B DOCK2 DOCK6 DPP10 DPPA4 DPYS DSCAML1 DYSF EDNRB EFCAB5 EHBP1 EPHA6 EPS8 ESR2 EVC EYS F13A1 FAM135B FAM186B FAM241B FAM24A FASTKD3 FAT1 FAXDC2 FBXO4 FCRL2 FRG1 GADL1 GALM GALNT13 GALNT8 GCNT1 GFM2 GLP1R GLRB GLRX2 GNPDA2 GPC4 GPC5 GRIA4 GRID1 GRM1 GRM3 GSDMC GUCY1A2 HHIPL2 HIBCH HNRNPH1 HNRNPH2 HSD3B2 HYOU1 IFI16 IGFN1 IL17RB IMMT IQGAP2 IQSEC3 IRAK4 ITGBL1 KALRN KANSL1L KANSL3 KATNIP KBTBD2 KCNA1 KCNQ4 KCNV1 KIAA0408 KLHL14 KLK10 KLK7 KLRC4 KPNB1 KRAS KRTAP20-2 KRTAP26-1 LAMA2 LARP1B LIAS LILRB4 LPA LRP1B LRRC7 LRRC8C LRRIQ3 LYZL6 MAGEA10 MAGEL2 MAML3 MAP2 MAP3K8 MAPT MARF1 MBTD1 ME1 MIA3 MMP10 MRTFB MSL2 MTCH2 MTMR2 MUC16 MYH8 MYLK MYO6 MYOM2 NAB1 NAPSA NAV1 NCOA6 NDST3 NDUFAF7 NECTIN2 NEK2 NEK3 NLGN1 NLRP7 NOS1AP NTRK2 OBSCN OR13C5 OR1C1 OR52A1 OR5B2 OR5C1 OR5D13 OR5K4 OR6C2 OR6K2 OR6X1 OR8J3 OR8K1 OR8U1 OTOG OTX2 PABPC1 PAPPA2 PARP10 PCDH12 PCDH15 PCDHB1 PCLO PCSK5 PDGFRA PDGFRB PEAK1 PGLYRP3 PHLPP2 PIEZO2 PIK3C2B PNISR PNMA8B PNPLA7 POLA1 POLR3D PPFIA2 PPP1R26 PPP1R8 PPP1R9A PRB4 PRDM9 PREX2 PRPF8 PRRT3 PRSS50 PTPN3 PTPRJ RABGGTA RBFOX1 RBM28 RBP2 RCAN3 RECQL REV1 RHBDD2 RIMS1 RNF217 ROBO1 RP1L1 RPL27A RPP30 RSPO3 RTL10 RUFY1 RYR2 SAMTOR SBNO1 SCN10A SCN5A SCN7A SERBP1 SHPRH SIPA1L2 SIRPA SLC10A6 SLC12A4 SLC25A5 SLC30A4 SLC38A3 SLFN14 SMARCAD1 SMC5 SOAT1 SOX5 SPAG8 SPATA31D1 SPEF2 SPEN SPICE1 SPTA1 ST6GAL2 STAG3 SYNE1 SYNE2 SYTL5 TAF1D TBC1D1 TECTA TEK TENT2 TG THAP9 THNSL1 TIGD4 TLR8 TMCO2 TMSB15B TNIK TNPO3 TOP2B TPO TRAPPC10 TRDN TROAP TTC3 TTN TYR UBC ULBP3 UNKL USP54 USP7 UTP20 VCL VIPR1 VWF WDR49 WDR82 XIRP2 ZC2HC1A ZC3H6 ZDBF2 ZFR2 ZFYVE26 ZMIZ1 ZNF256 ZNF536 ZNF560 ZNF665 ZNF681 ZNF729 ZNF804A ZSCAN20 ZZEF1

Column: gutjnl-2018-316191supp005.xlsx-UC07-gene
Genes (107): ABI3BP ACTN2 ACTR6 ADAM22 ADCY6 ADNP ANKRD31 ANO7 AOAH ASPM ASTN2 BLM BRCA2 CACNA1E CAPN15 CCDC136 CCDC88A CDX4 CGAS CHD3 COL6A3 CYP4F3 DACH2 DNAH1 DNAH11 DNAH7 DST DZIP3 EEF1D ELOF1 ERN1 FAAP100 FAT3 FLNC FOXS1 FREM2 FUZ G6PC1 GNB1L GPR6 GRM1 GTF3C1 GXYLT1 HERC2 IQCJ-SCHIP1 KLHL29 KYNU LDHD LHFPL6 LILRA2 LRCH2 LTBR LTN1 MICALL1 MUC16 MUC4 MUC6 MYC MYO18A NCOA6 NELL1 NELL2 NUP35 OLFML2A OR4C3 OR52A5 OR8D1 PALB2 PAXIP1 PBRM1 PCDHB5 PCDHGB2 PIGR PLXNB2 PTTG1IP PXDNL RHOU RIMBP2 SCN11A SCN1A SERPING1 SFTPB SH3BP5L SH3GL2 SHROOM2 SIK2 SIK3 SIX5 SLC44A5 SLTM SNX29 SPAG8 SPZ1 STK36 TAS2R30 TET1 TLN2 TMEM209 TP53 TRIO UGT1A7 VSIG10 WDFY4 WDR3 ZBTB47 ZNF485 ZNF83

Column: gutjnl-2018-316191supp005.xlsx-UC08-gene
Genes (112): AKTIP ANK2 ANKRD34B ANO7 APC ATP13A1 BACE1 BAZ1B BRD1 BTK C5 CABIN1 CACNA1A CADM1 CASP8AP2 CCDC73 CCDC93 CDH2 CEMIP CEP170 CFAP65 CHRNG CIMAP1A CLEC16A CLEC2B CLMN CPB2 CTNND2 DCHS1 DDX54 DGKB DNASE1 EIF4A2 EMP1 EPHA6 FAM9A FBXO4 FHL5 FIGN FMN2 FSIP2 FZD4 GARIN6 GRIK2 GSE1 HCLS1 HIVEP1 HSPG2 IL1RAPL1 KDR KLHL25 KRAS KRT34 LAMA3 LRP2 LY9 LYRM1 NCOA1 NDST3 NRAS OR11L1 OR2A14 OVCH1 PADI4 PAK5 PC PGAP3 PIEZO2 PLEKHG3 PRKCZ RAB11FIP4 RABGAP1 RAI1 RASSF9 RCN3 RGN ROBO3 RYR3 SEMA3E SENP1 SH2B3 SH3GL3 SHISA2 SHISAL2B SIGLEC8 SLC2A13 SLC39A11 SMC4 SPZ1 SRPX2 SYCP2 SYNE1 SYNPO2 TAAR2 TCF7L2 TGIF1 TIMD4 TPH1 TRAM2 TRIM60 TSHZ3 TTC34 TTN TUB UGGT2 UGT2A1 USP36 ZFAT ZFP37 ZNF470 ZNF512B ZNF615

Column: gutjnl-2018-316191supp005.xlsx-UC09-gene
Genes (1293): A2ML1 AADACL4 AARS2 AATF ABAT ABCA13 ABCA5 ABCB1 ABCC2 ABCC6 ABCC8 ABCC9 ABCF2 ABCG4 ABHD8 ABRACL ABTB3 ACACB ACAD11 ACCSL ACMSD ACSL1 ACSL4 ACTA1 ACVR2B ADAM19 ADAM23 ADAMTS10 ADAMTS5 ADAMTS7 ADAMTS9 ADCK1 ADCY8 ADGRF4 ADGRF5 ADGRL1 ADGRL3 ADRA2C AFAP1 AFF4 AFG1L AGPAT3 AIRIM AJM1 AK1 AKNA AKR1D1 ALG12 ALMS1 ALPI ALPK3 AMER1 AMOTL1 AMOTL2 AMZ1 AMZ2 ANAPC2 ANAPC7 ANGPT1 ANGPTL8 ANKRD11 ANKRD30A ANKS1A ANKS6 ANO3 ANO9 AOC1 AP5S1 APBA2 APBB1 APCDD1 APEX2 AQP9 ARHGAP21 ARHGAP31 ARHGAP4 ARHGEF10L ARHGEF18 ARL6IP1 ARPC1A ARPP21 ARRDC2 ART4 ASAP3 ASH1L ASIC1 ASRGL1 ASXL3 ATF2 ATG16L2 ATG4A ATL2 ATOSA ATP10A ATP13A3 ATP1A3 ATP2A3 ATP5MC1 ATP7A ATP7B ATP8B2 ATXN3 AURKB AVPR1A AVPR2 AXIN1 AXL B2M B3GNT5 BAHD1 BAIAP2L1 BAP1 BARD1 BAZ1B BBS9 BCL2 BCR BEAN1 BEST4 BLM BLTP2 BLTP3B BMPER BMPR2 BNC2 BNIPL BOD1L1 BPIFB6 BRAF BRD3 BRD8 BRPF3 BST2 BTBD3 BTBD6 BTBD9 BTN2A1 C10orf62 C16orf78 C17orf75 C1orf174 C1orf56 C20orf173 C2orf69 C2orf81 CA3 CA5A CABIN1 CACNA1C CACNA1F CACNA2D4 CACNG1 CACNG4 CAD CALB1 CALHM3 CAND1 CAPN1 CARMIL2 CASS4 CAVIN1 CBLL2 CCDC171 CCDC61 CCDC78 CCDC80 CCDC9 CCKBR CCL17 CCN2 CCNB3 CCNL2 CCR7 CCRL2 CCT8 CD1B CD209 CD22 CD2AP CD93 CDC42EP4 CDH12 CDH22 CDH24 CDK11B CDK12 CDK5RAP2 CECR2 CEP104 CEP164 CEP70 CEP76 CERS4 CFAP61 CFAP70 CFAP92 CFTR CHAC1 CHCHD2 CHCT1 CHDH CHRM2 CHRM4 CHRNA2 CILP2 CIT CKAP4 CKAP5 CLCN1 CLCN5 CLEC19A CLEC1A CLIP1 CLIP2 CLMN CLSTN3 CLTC CLUH CMTM8 CNBP CNGA2 CNKSR1 CNNM4 CNOT1 CNOT12 CNOT2 CNPY2 CNTN1 CNTNAP2 COA8 COBL COG3 COL16A1 COL1A1 COL1A2 COL22A1 COL2A1 COL4A3 COL4A5 COL5A3 COL6A2 COPS2 COQ8A CPS1 CR2 CRACDL CRACR2A CREBBP CREBRF CREBZF CRIM1 CRISPLD2 CRTAC1 CRYBA1 CRYBG2 CRYGB CSDE1 CSMD1 CSMD3 CSPG4 CSTF1 CTAGE1 CTBP2 CTC1 CTSO CTU2 CUBN CUL4A CUL9 CUX1 CXXC1 CYP2A13 CYP4F12 CYP4F3 CYTL1 DAGLA DAPK1 DBF4 DCAF11 DCAF12L2 DCAF5 DCDC2B DCHS1 DCHS2 DCLRE1B DCST1 DDAH1 DDHD2 DDI1 DDRGK1 DENND2A DENND3 DENND4B DGKG DGKZ DHDH DHRS7C DHTKD1 DHX15 DIAPH2 DIP2B DISC1 DISP1 DISP3 DIXDC1 DLC1 DLGAP3 DMXL1 DNAH7 DNAH8 DNAJC14 DNAJC21 DNAJC7 DNM2 DOCK1 DRC3 DRC7 DRD4 DSC3 DSE DSEL DTX3L DUSP29 DYNC1H1 DYSF E2F1 EBF3 EBNA1BP2 EGR4 EIF2AK3 EIF3A EIF3K ELAPOR2 ELOA2 ELP2 EME1 EML2 EML5 EML6 EN1 ENO1 ENOSF1 ENPEP EP400 EPB41L1 EPB41L3 EPG5 EPHA3 EPHA6 EPHA7 EPHB6 EPRS1 EPS8 EPS8L3 ERBB4 ERFE ERMP1 ESPNL ESX1 EVX2 EXOC2 EXOC3L2 EXOC5 EXOC6 EXTL1 F11R F8 FAABTP FADS6 FAM135B FAM184A FAM184B FAM186B FAM193A FAM220A FAM24B FAM47B FAM53A FAM9B FARP2 FARSA FAT3 FBF1 FBLN1 FBN2 FBN3 FBXO31 FCGBP FCHSD1 FCHSD2 FCRL1 FCRLB FECH FEM1C FEZF1 FGD1 FGF6 FHIP1A FHIP2B FICD FIG4 FLAD1 FLCN FLNA FMN1 FMNL2 FMNL3 FMO2 FN1 FNBP4 FNDC4 FOLH1 FOXC2 FOXI1 FOXJ2 FOXN1 FOXO6 FRAS1 FREM3 FRZB FSTL4 FUS GAA GAB2 GABRA1 GABRB3 GABRG2 GABRG3 GADD45B GAL3ST3 GALC GALNT1 GALNTL6 GASK1A GATA3 GATM GBE1 GBX2 GCC2 GCLM GDF9 GH2 GIGYF1 GIP GIPC3 GLG1 GLIS1 GLIS3 GLYR1 GMPPB GNAS GNB1L GNS GOLGA3 GORASP1 GPR137B GPR139 GPR158 GPR37L1 GPR50 GRAP2 GREB1L GRIA2 GRIK1 GRIK5 GRIN2C GRIP1 GRK5 GRM4 GRN GSR GTF2F1 GTF2IRD2 GTF3C4 GUCY2F GZMH H1-7 HAUS6 HAX1 HCAR1 HCFC1 HDAC10 HDHD5 HDLBP HEATR4 HEATR6 HECTD4 HEG1 HEPACAM HEPACAM2 HERC2 HERPUD1 HFE HFM1 HHIP HIVEP1 HLA-B HMGXB3 HNRNPL HOMEZ HPN HRC HS3ST6 HSBP1 HSPA2 HSPD1 HTR2C HTR7 HTRA1 HYAL3 ICAM5 IFT27 IFT80 IFT88 IGF1R IGLL5 IGSF11 IKZF5 IL16 IL1RAPL1 IL21R ILF3 IMMT ING4 INPP5B INPP5F INPPL1 INTS2 INTS5 INTS9 IQCH IQCN IQSEC3 ISLR2 ISYNA1 ITGA7 ITGA9 ITGAL ITGB2 ITIH1 ITIH3 ITIH5 ITPR3 ITPRIPL1 ITSN1 JAG1 JAG2 JAK3 JAML JHY JSRP1 KANK3 KAT2A KBTBD2 KBTBD4 KBTBD6 KCNA4 KCND2 KCNH4 KCNH8 KCNJ15 KCNK12 KCNN1 KCNN3 KCNS2 KCTD1 KDM1A KDM2B KDM5B KDM5C KHNYN KIAA1549L KIF17 KIF18B KIF26A KIRREL2 KLF9 KLHDC1 KLHL36 KLHL40 KMT2A KMT2D KPNB1 KRI1 KRT222 KSR1 KY L3MBTL1 L3MBTL2 LAMA1 LAMA4 LARP4B LARP6 LCT LEAP2 LHX3 LHX9 LLGL2 LMF2 LMOD1 LMX1B LONP2 LONRF2 LONRF3 LOXHD1 LPAR1 LPAR3 LRP1 LRP10 LRP1B LRRC38 LRRC3C LRRC56 LRRK1 LRRN3 LRRTM2 LRTM3 LTBP1 LUC7L3 LURAP1 LZTFL1 LZTS1 MACF1 MACROH2A1 MAGEA10 MAGEA11 MAGEA4 MAGEB17 MAGED2 MAGOH MAML2 MAP3K11 MAP3K4 MAP4K2 MAPK4 MAST1 MAZ MB21D2 MBD1 MBD2 MCC MCF2L2 MCM7 MED13L MED25 MEFV MET METTL27 MFN1 MFRP MGAT5B MGRN1 MIA2 MIDEAS MIER1 MIPEP MISP MKI67 MMP15 MMP2 MMP25 MMS19 MMUT MN1 MORC1 MORC4 MPND MPST MRPL4 MSANTD4 MSI1 MTCL1 MTIF2 MTMR10 MUC16 MUC3A MUC5B MUS81 MYBPC3 MYCBP2 MYH4 MYH9 MYL4 MYLK MYO10 MYO16 MYO1B MYO1F MYO3A MYO3B MYO5A MYO5B MYO7A MYOM3 MYOZ3 MYPN NAAA NAGA NARS2 NAV1 NAV2 NBEAL2 NCAPD3 NCOA2 NCOA3 NDUFAB1 NDUFAF6 NECTIN2 NEDD4L NEFM NEMF NEMP1 NEUROD2 NEUROG1 NFRKB NFU1 NFYA NGEF NGFR NHLRC2 NIT1 NKAPL NKD1 NKX2-4 NKX3-2 NLGN1 NLGN2 NOAZFP NOC3L NOL4L NOL6 NOLC1 NOP56 NOTCH3 NPAP1 NPC1L1 NPDC1 NPHP1 NPHS1 NPR1 NPSR1 NR2F6 NR4A2 NR5A1 NRXN1 NRXN3 NSD2 NT5C1B NT5M NUMA1 NUP210L NUTM1 NXF1 NXNL1 NXPE1 NYAP2 OBSCN OGT OLFM2 OLFML2B OPRM1 OPTN OR10A4 OR10Q1 OR10S1 OR11L1 OR1B1 OR2A14 OR2B11 OR2V2 OR4D11 OR4M2 OR51I2 OR5AK2 OR5C1 OR5M11 OR6B3 OR7C2 OR7G2 OR8J3 OR8K1 OSBPL3 OSBPL6 OTOA OTOF OTULIN P3H4 PABPC4L PABPC5 PACSIN1 PALM PAM PANK2 PANK4 PAOX PAQR7 PARD6A PARPBP PATL1 PAX2 PAX6 PBDC1 PCBP3 PCDH10 PCDH18 PCDH19 PCDHA13 PCDHA6 PCDHB2 PCDHGA10 PCDHGA8 PCDHGA9 PCDHGB2 PCDHGB4 PCDHGC4 PCLO PCNX3 PDCD4 PDE10A PDE3A PDE3B PDE4A PDLIM4 PDXK PDZD2 PDZRN4 PFKL PGAM2 PGBD5 PHC2 PHF12 PHF21B PHF8 PHLDB1 PHOSPHO2 PICALM PICK1 PIGQ PIGX PIGZ PIK3AP1 PIK3R3 PIM3 PIP4K2A PIP4K2B PITPNM2 PIWIL2 PKD1L1 PKD1L2 PKDCC PKHD1L1 PKP2 PLA2G7 PLCB4 PLCD4 PLCE1 PLCG1 PLCH2 PLCL2 PLEKHB2 PLOD3 PLXNB3 PLXND1 PMVK PNCK PNISR PNN PNPLA5 PNPLA6 PODN PODXL POLD1 POLH POLR2A POMP POMT2 POU4F1 POU4F3 PPCDC PPFIA4 PPIL3 PPL PPP1R3F PPP2R3A PRB4 PRDM16 PREX2 PRKAA2 PRKAR2A PRKCG PRKG1 PRKN PRMT7 PROKR2 PRPF40B PRRC2B PRRC2C PRTG PRUNE1 PRUNE2 PSEN2 PSMD13 PSMD8 PSRC1 PTCD3 PTGR2 PTK2B PTPDC1 PTPN23 PTPRF PTPRK PTPRQ PTPRS PTPRT PUS7L PWWP3B PZP QPCTL RABGGTA RABL6 RAC2 RACGAP1 RAG1 RAI1 RALGAPB RAP1GAP RAPSN RARS1 RASAL1 RASAL2 RASIP1 RAX RB1 RBAK RBM41 RBM44 RBMXL3 RCN3 RDH13 REC8 REPS1 RETSAT RFC3 RFPL1 RFWD3 RGL3 RGS12 RHOF RIC8B RIOK2 RIPOR2 RNF103 RNF111 RNF183 RNF213 RNF43 RNFT2 RNPS1 ROGDI RPAP3 RPL35A RPS2 RPS6KB2 RRM1 RRM2 RRN3 RRP1B RSBN1L RTCB RTL1 RTN2 RUNDC1 RYR1 RYR2 SACK1B SACK1H SACS SALL3 SALL4 SCG3 SCN4A SCN5A SCN8A SDF4 SDHA SDHAF4 SDK2 SEC14L2 SEC14L4 SEC31B SECISBP2 SEMA3F SEMA3G SEMA4D SEMA5A SERINC2 SETD1B SEZ6L SF1 SF3A1 SFXN5 SGK2 SGSM2 SH2D5 SH3BP2 SH3D19 SH3GL2 SH3KBP1 SHANK3 SHISA7 SHKBP1 SIAH3 SIGLEC6 SIN3B SIRT6 SLC12A6 SLC12A7 SLC15A2 SLC19A3 SLC1A1 SLC23A1 SLC23A3 SLC25A31 SLC27A2 SLC35A4 SLC35E1 SLC35G6 SLC36A1 SLC37A1 SLC37A3 SLC43A1 SLC45A1 SLC47A1 SLC4A2 SLC4A5 SLC5A5 SLC5A9 SLC67A2 SLC6A1 SLC6A20 SLC6A8 SLC8A2 SLC9C1 SLCO1B3 SLCO4A1 SLF1 SLIT1 SMARCA4 SMARCA5 SMYD4 SNIP1 SNRNP200 SNRNP27 SNRPN SNX1 SNX27 SOBP SORBS3 SOX10 SOX13 SOX5 SPATA31H1 SPATA32 SPDEF SPECC1 SPG11 SPP2 SPTA1 SPTB SPTBN1 SPTBN2 SREBF1 SRPRA SRRM2 SSH2 SSTR5 ST18 ST6GAL2 STAB1 STAB2 STARD8 STAT2 STC2 STK10 STK25 STMN3 STOX1 STRA6 SULF2 SULT1C4 SUMF2 SUPT6H SUSD2 SYK SYN1 SYNE1 SYTL2 SYTL3 SZT2 TACC1 TACC2 TAF1D TAF5 TAS2R19 TAS2R39 TAS2R42 TATDN2 TBC1D9B TBCEL TBL1XR1 TCF25 TCF7L1 TCF7L2 TDRD6 TDRD7 TEP1 TEPSIN TESK2 TEX36 TFRC TG TGFBR2 TGFBRAP1 TGM4 THADA THRSP THUMPD3 THYN1 TIAM1 TIGD2 TIMM44 TLN2 TLR10 TLR9 TM9SF2 TMCO2 TMEM120B TMEM132D TMEM185B TMEM200A TMEM215 TMEM62 TMEM63A TMEM63B TMEM8B TMPRSS15 TMPRSS6 TNC TNFRSF10C TNIK TNKS2 TNRC18 TNRC6A TNS1 TNS2 TNS3 TOB1 TOPBP1 TP53 TP73 TPP2 TRABD TRABD2B TRAF1 TRAF2 TRAM1L1 TRAPPC9 TRIB2 TRIB3 TRIM14 TRIM25 TRIM42 TRIM65 TRIM67 TRIM9 TRIOBP TRIP6 TRPC4AP TRPM3 TRPS1 TRPV6 TSHZ2 TSKS TSNAXIP1 TSPYL2 TTC21A TTLL4 TTN TUBB1 TUBGCP3 TUBGCP6 TULP4 TXNIP UBA1 UBA7 UBE4B UBN2 UGGT1 UGT2B7 ULK2 UMODL1 UNC45A UNKL UPRT USH1C USP24 USP26 USP32 USP38 USP40 USP6 USP6NL UTP14A UVSSA VGLL4 VPS18 VPS35L VPS9D1 VTN VWA5B1 WASF1 WBP11 WDFY4 WDR11 WDR37 WDR4 WDR53 WDR54 WDR81 WDTC1 WHRN WNK1 WNK2 WSB1 WWC1 WWC2 WWC3 XRCC5 YIF1A YJEFN3 YLPM1 ZAP70 ZBTB6 ZBTB7B ZCCHC14 ZDHHC23 ZDHHC24 ZDHHC5 ZDHHC8 ZFYVE21 ZFYVE28 ZIK1 ZKSCAN4 ZKSCAN7 ZNF165 ZNF17 ZNF175 ZNF189 ZNF205 ZNF23 ZNF236 ZNF250 ZNF28 ZNF281 ZNF296 ZNF304 ZNF318 ZNF354B ZNF407 ZNF483 ZNF512B ZNF521 ZNF536 ZNF606 ZNF609 ZNF627 ZNF638 ZNF696 ZNF707 ZNF726 ZNF74 ZNF750 ZNF765 ZNF783 ZNF804A ZNF841 ZNF862 ZNF875 ZNF93 ZSCAN18 ZSWIM4 ZW10 ZZEF1
